Paper: PMC3659052
Source: Rummagene, which extracts columns of genes from supplementary tables. Genes are given as human symbols even where the study used another organism, and not in the table's order.

Column: 1746-6148-9-94.nxml--Genes
Caption: lymphomas compared to LG T-cell lymphomas, although the differences were not statistically significant (Table **3**)  MMP-9, MMP-2, MT1-MMP, TIMP-1, TIMP-2, VEGF-A, VEGF-164 and RECK mRNA expression in high grade and low grade T-cell lymphomas and HG B-cell lymphomasttMMP-2MMP-9MT1-MMPTIMP-1TIMP-2RECKVEGF-AVEGF-164
Genes (5): MMP14, MMP2, MMP9, RECK, TIMP1
